Paper: PMC5352074
Source: Rummagene, which extracts columns of genes from supplementary tables. Genes are given as human symbols even where the study used another organism, and not in the table's order.

Column: oncotarget-08-1529.nxml--Gene
Caption: 4207 probes associated with cytarabine IC50 values, 453 were significantly associated with OS in GSE**1**  Statistical analysis results for the 42 probes in blood cancer cell lines and in the GSE12417 datasetp valueULK1PIGFABCC5MRPL40DARS2ITSN1ZC3HAV1NDUFB5SKAP2ZNF451IARS2MPP1ZNF259P1/ZPR1BCL2L1CHMP4A/TM9SF1GAS2ME2ALCAMDNAJC1VDAC1SLC25A38IL6RETFDHTAL1BMP2KFHSLC14A1SPATS2P4HTMPLA2G4ATRIB2ACYP2/LOC101927144SYNCRIPIDH3ATPD52HIST1H2APS4ERMP1SLC25A37TCTN3CD164
Genes (36): ABCC5 ALCAM BCL2L1 BMP2K CD164 DARS2 DNAJC1 ERMP1 ETFDH FH GAS2 IARS2 IDH3A IL6R ITSN1 ME2 MPP1 MRPL40 NDUFB5 P4HTM PIGF PLA2G4A SKAP2 SLC14A1 SLC25A37 SLC25A38 SPATS2 SYNCRIP TAL1 TCTN3 TPD52 TRIB2 ULK1 VDAC1 ZC3HAV1 ZNF451
